Paper: PMC7140382
Gene lists read by software from the paper's tables and supplementary files (Rummagene). Names were converted to human gene symbols, whatever the organism studied; row order is not kept.

Column: 13071_2020_Article_4038.nxml--Gene
Caption: precipitate of macrophages (Fig. 3a). The precipitated proteins were then analyzed by LC-MS (Table **2**)  Mass spectrometry-based identification of membrane proteins obtained by IPANXA2CAP1EEF1A1ANXA6HSP90AB1HBA1P4HBCCDC88BABCF3ABCA13VDAC1ANXA1ANXA5MSNRRBP1LGALS1SLC25A4MYL6NBEAPHIPGLG1EXOC1UBR4PCDHB4VPS8CORO1AATP5A1
Genes (27): ABCA13 ABCF3 ANXA1 ANXA2 ANXA5 ANXA6 ATP5F1A CAP1 CCDC88B CORO1A EEF1A1 EXOC1 GLG1 HBA1 HSP90AB1 LGALS1 MSN MYL6 NBEA P4HB PCDHB4 PHIP RRBP1 SLC25A4 UBR4 VDAC1 VPS8
